Gene lists read by software from the paper's tables and supplementary files (Rummagene). Names were converted to human gene symbols, whatever the organism studied; row order is not kept.

Genes (373): A3GALT2, ABHD14B, ABHD8, ABLIM2, ACOT7, ACSS1, ACVRL1, ADAM15, ADAMTS10, ADAMTSL4, ADCK2, ADCY8, ADNP, AEBP1, AGAP1, AGRN, AHDC1, ALDH1A2, ALDH4A1, ALLC, ALX3, AMOTL2, ANKRD30B, ARHGDIA, ARHGEF1, ARID3A, ASB4, ASPNAT, ATP1B3, ATP4B, BAD, BAHCC1, BAIAP3, BARHL2, BARX1, BCAR1, BCL11A, BCL9L, BMAL1, BOLA1, BOLA2, BRSK1, BRSK2, C18orf32, C1QL3, C6orf62, CACNA1H, CACNA1I, CACNB1, CAMK1D, CAMK2B, CAMKV, CAPZB, CASR, CBX4, CCDC9, CD44, CERS6, CFAP20, CFL2, CHL1, CHSY1, CHTF18, CLDN4, CLDN7, CLIC3, CLIC6, CLSTN2, CMTM7, CNOT6, CNR1, COL18A1, COL5A1, COL6A1, COL6A2, COMTD1, CPNE7, CRELD2, CRMP1, CSMD2, CYP46A1, DACT2, DHX58, DMRTA2, DPP6, DPRX, DRC3, DUSP4, DZANK1, EBF2, EBF3, EDC3, EDIL3, EGFL8, EHD2, EIF1B, EIF2B2, EIPR1, ELMO3, EN2, EPDR1, EREG, ERGIC3, ERICH3, EVX2, FAM135B, FAM171A2, FAM184B, FAM193B, FAM90A7, FBXL8, FEZF1, FGF5, FGF9, FLII, FMN2, FOS, FOXB1, FOXB2, FOXI2, FREM3, FURIN, FUT4, FXN, FXYD7, FZD7, GABARAP, GAL, GATA3, GET4, GNAS, GNG12, GOT1, GPR132, GPR162, GPSM1, GRB10, GREM1, GRIN2B, GRIN2C, GRIN3B, GSE1, HACD3, HDAC4, HOXA11, HOXA9, HPSE2, HSPB9, HTRA3, INSIG1, INTS6, IQGAP3, IRF2BP1, IRX4, IRX5, ITGA11, ITGB2, JAK3, JPH4, JUP, KBTBD12, KCNF1, KCNH2, KCNK7, KCNK9, KCNQ1, KCNQ2, KCTD15, KDM2B, KLF16, KLF7, KLHDC7B, KLHL35, KLRG2, KTN1, LDLRAP1, LHX5, LHX6, LHX9, LIAT1, LMF1, LPAR2, LPIN3, LRMDA, LRRC56, LTBP3, LTBP4, LYPD1, LYPD6, LZTS1, MAB21L3, MAP4K1, MAPK14, MARVELD2, MBD3, MCF2L, MDFI, MEIS2, MEST, METRNL, MFSD6L, MIB2, MKX, MN1, MNMIP1, MOSMO, MSH4, MUC5B, MX1, MYLK2, MYO9B, NECTIN4, NEK9, NFATC1, NFIB, NFIC, NIBAN2, NKX2-3, NKX2-6, NKX6-2, NME1-NME2, NME4, NOTCH1, NOVA2, NPBWR2, NPR3, NPY2R, NRBP1, NT5C3A, OBSCN, OPA3, OPRL1, OR8S1, OSR1, OTUD7A, P4HB, PAX2, PAX6, PAX7, PDCD1, PDE10A, PDE4DIP, PDE8B, PDX1, PEBP1, PEG10, PEG3, PFKFB2, PHF21B, PIK3R2, PISD, PLD6, PLEKHG5, PLXNB2, PNPLA6, POGLUT3, POU3F2, PRDM14, PRDM16, PRRX1, PRSS27, PTDSS2, PTF1A, PTGER2, PTGR3, QTGAL, RAB36, RABEPK, RABGEF1, RABL6, RADIL, RAI1, RARA, RASA3, RASD2, RASIP1, RASL11B, RBCK1, RCN1, REX1BD, RFC3, RGPD3, RGS6, RIMS2, RNF175, RNF220, RPH3AL, RPL35, RPL7, RRBP1, RSPO4, RTKN, RTP5, SALL1, SAMD11, SCGB3A1, SCRN1, SCRN2, SCTR, SEPTIN11, SGCE, SH2B1, SH2D3C, SH3BP5, SH3YL1, SHC2, SHISA3, SIGLEC10, SIPA1L3, SIX1, SIX3, SLC12A7, SLC16A3, SLC35F1, SLC43A2, SLC6A19, SLC6A20, SLC7A14, SLC7A7, SLC9A8, SMG6, SNX25, SORCS3, SOX17, SOX21, SOX8, SPO11, SPOCK1, SPOCK2, SSTR4, STAB1, STX2, SYDE1, TAP1, TBC1D24, TBKBP1, TBX15, TBX20, TEDC1, TGFB1I1, THBD, TLR3, TLX2, TMEM132D, TMEM51, TMEM59L, TMPRSS12, TNFRSF4, TNNT3, TRIB2, TRIM45, TRPC4AP, TRPM2, TTC9B, TTLL10, UNC45A, UNKL, UPF1, UQCRFS1, UTP18, VAMP1, VAV1, VGLL2, VIPR2, VWA5B1, ZBTB37, ZFR2, ZIC5, ZNF227, ZNF331, ZNF621, ZNF653, ZNF846
Column: 18_2021_4091_MOESM6_ESM.xlsx-reffree_predicted-Unnamed_1
Caption: CpGs with a minimum of 30% explained variance (R2Adjusted) in DNAm predicted by cell type proportions from reference-based cell type estimation and reference-free cell type estimation with their corresponding genes (XLSX 613 KB)

Paper: PMC8813756
